Paper: PMC12811386
Source: Rummagene, which extracts columns of genes from supplementary tables. Genes are given as human symbols even where the study used another organism, and not in the table's order.

Column: 41420_2025_2853_MOESM1_ESM.pdf-2-Unnamed_0
Genes (7): CD68, CSF2, GSDMD, HMGB1, IL17A, IL1B, TREM1
